Paper: PMC10267666
Source: Rummagene, which extracts columns of genes from supplementary tables. Genes are given as human symbols even where the study used another organism, and not in the table's order.

Column: cureus-0015-00000039067.pdf-1-Gene
Genes (9): APC, ATM, BMPR1A, BRCA2, MLH1, MSH2, MUTYH, STK11, TP53
